Gene lists read by software from the paper's tables and supplementary files (Rummagene). Names were converted to human gene symbols, whatever the organism studied; row order is not kept.

Genes (5): HBB LCE3D S100A7 S100A8 S100A9
Column: ccid-14-437.nxml--Genes; ccid-14-437.nxml--Hub_Genes
Caption: S100A9/hsa-miR-766-5p/XIST, S100A9/hsa-miR-588/XIST and hence a total of 18 axes, was constructed (Figure 12 and **Table 8**)  The ceRNA Network of ADHBBLCE3DS100A8S100A9NEAT1, LINC00894, KCNQ1OT1, NUTM2A-AS1hsa-miR-588hsa-miR-132-5p

Paper: PMC8112859
